Gene lists read by software from the paper's tables and supplementary files (Rummagene). Names were converted to human gene symbols, whatever the organism studied; row order is not kept.

Genes (15): IL4 OSM IL6 IL10 TNF IL1B CXCL12 TNFSF11 IL2 IL17A IFNG IL5 CSF3 CSF2 IL15
Column: v1.xml-TABLE_1-Upstream_regulator

Paper: PMC7929087
